Paper: PMC7475742 (part 1 of 2)
Source: Rummagene, which extracts columns of genes from supplementary tables. Genes are given as human symbols even where the study used another organism, and not in the table's order.

Column: 8493796.f1.xlsx-Sheet1-Unnamed_1
Caption: We screened for GC-associated genes in GC and normal gastric tissues using a gene chip and found that SPRR2A had increased expression in GC tissues as high as 12 times (described in the supplementary data), suggesting that SPRR2A may play an important role in the development of GC  Click here for additional data file
Genes (2424): CCT5, MARS2, NR1I2, MDC1, LRP12, AZGP1, TYRP1, GFRA2, FTL, ENPP5, SOD2, ZNF385A, FEN1, APOL4, CEACAM8, LY75, IRX3, CASP10, TINAG, CDC25A, USH1C, TNFRSF17, STX6, E2F3, XYLT2, ABCD1, STIP1, CTTNBP2NL, EXOSC5, CAD, PRPS1, ARL13B, SULF1, ENHO, GEN1, CXCL16, DSE, EPYC, ARSL, PTPRS, SH2B3, RASAL2, OAS3, ECRG4, GRN, MICALL1, DSCC1, RNASEH2A, ZNF267, FYB1, H2AX, ACVRL1, SMO, IQGAP3, MOXD1, PLK4, IKBIP, EDAR, TYMS, HEXB, CKMT2, CXCL3, SLC35D4, B4GALT6, UBTD1, CTRC, CCR1, CNN2, VSIG1, LZTS1, LTF, POR, USP31, HPGD, SPC24, TPCN1, EPS8L3, MT1A, DHCR7, LGI1, FRMD1, CSE1L, TTL, SKAP2, SLC15A3, OLR1, IL18BP, RNF144A, SEMA6B, CYBB, RAB15, PPID, CCDC86, COL5A2, SLC16A14, KCNMB2, TNFRSF11A, UTP23, FAP, ANKS4B, MAZ, RRP9, PTPRO, SIGLEC11, FERMT1, PPM1G, HOXB5, SNX8, NDC1, HMGCLL1, MRC2, GTSE1, FANCM, CLDN12, PRICKLE3, DSG3, CSGALNACT2, CRAMP1, TFB2M, B3GAT1, CD9, ITGBL1, AMIGO2, FAS, MMP9, EIF4A3, PINX1, NOLC1, FASTKD4, BANF1, SYT13, PROS1, APBA2, RTKN2, CHRNA5, COL12A1, CNKSR2, LAPTM5, NCBP1, SUV39H2, CCN4, BHMT, COL1A1, CD200, CST1, ZDHHC9, H2BC11, SNAI1, SPRY4, TPX2, SLC26A7, INTS13, ABCC5, ELOVL5, RIN2, FAXDC2, CPSF3, PNKD, CD84, PLEKHA4, IL1RAP, COL1A2, TGIF2, FANCI, TP53, GRAMD1C, ACSL4, SIRPA, PRSS21, KYNU, ANXA9, CPXM1, CEMIP, NFE2L2, UGT2B4, S100A10, RNASE1, ODF2L, TK1, CDCA4, CEACAM1, CRYM, BRI3BP, PAICS, GNMT, LDHD, CALCRL, UTP6, APOBEC3G, NR3C2, JCHAIN, ASAH2, SCARA5, NAV1, KLRF1, MAL, PASD1, TDRP, ZNF471, ARL4C, ADPRH, ELK3, HBB, ATE1, BAIAP2L2, CENPP, CDH3, RFC5, VSTM2A, JAK3, SCIN, PDP1, RAN, IPO9, LAMB3, YIF1B, ZWINT, AURKA, ALDH3A2, PPP1R3C, CYP19A1, KRT17, TNFSF13B, PEA15, KIT, LCLAT1, CLSTN3, SLC9A3, ADAMTSL3, INHBA, ADRB2, SPTSSB, ISL1, PDZK1IP1, IL1R2, RTKN, CYP2B6, HMBS, CDCA5, PI4K2A, APBB1IP, ADH1A, EPDR1, C1QTNF7, SPIRE1, LSM14B, IER5, CAPN10, FANCC, NID2, H3C8, CTSC, GRAMD1B, PRAF2, LILRB2, LRRC8D, PGF, EREG, SLCO4A1, HUNK, ATP10B, H2AC4, PREP, STAT4, CAPG, CYB5R1, XXYLT1, LIF, SLC60A1, NUDT15, IL21R, STEAP2, CLEC7A, DNAJC12, ANG, SH3PXD2B, ENC1, CENPM, AGTRAP, SLC52A3, SRI, FANCD2, HEATR5A, PCDHB9, MFNG, TCF19, CCNB2, GPR35, PMAIP1, CFD, PGC, STK32B, MT1E, ARHGAP11A, SFN, PSMC3, UPF3B, AFF3, DOK2, MAOB, LIN9, TLCD4, PLCB3, GDF3, ECE2, NELFCD, RTN2, DNAAF2, HEPH, PFKFB4, AMPD1, NONO, NR1D1, CDKL2, SLC35B2, HAS3, TFAP2C, DBT, SELPLG, TMPRSS2, ACER2, KCTD20, PMM2, TRIB3, NUP50, CAB39L, PCDH17, TAFA4, HMGB2, F2R, RB1, RUNX1, IL18, HGF, PGM5, HPN, SIRPG, SEMA3E, TGFBI, GNB4, PAGR1, IL27RA, CHN1, CA2, HSD11B1, CCT3, EPB41L4B, ESRRG, LEFTY1, EBNA1BP2, RBPMS2, MALT1, DUSP19, SFXN3, ELOVL6, TDRKH, CNTD1, MMP12, H3C4, PSMD2, NAA10, DGKB, MYO7B, AKR1C2, KLK7, MIF4GD, SOX21, HLA-DMB, CITED2, TWIST1, TNFRSF10B, PLA2G2A, TRIO, ANXA2, CHIA, MMP2, MIS18A, LUM, H3C12, SEMA4G, KIAA0408, PLEC, TIMP2, TGFB1, RPP40, HNF1B, ATRX, DCPS, CACNB1, ESYT1, ISG20L2, TIMM17B, GBA1, LAMP3, RCC2, CCL18, GGT5, TMEM177, ADAM28, HCK, F5, PDGFRB, DDX21, CDH2, IL2RB, AURKB, ORC1, AEBP1, SLC27A2, SLFN12, AMMECR1, AOAH, TXNDC9, H2AC25, PLOD2, MAP3K12, SHCBP1, CTSF, HAPLN4, CYP2J2, PRIM2, SNAI2, PKIB, ALPL, H3C10, CHRNA7, STEAP1, NUAK1, ATP6V1C2, WNK1, CRIP2, TRPC6, NCAPH, LAPTM4B, SLC27A4, BCAT1, USP53, HNF4A, PCED1B, DBF4, NDUFA5, LGI2, RAD51, RAP1GAP, ANLN, DIDO1, HAPLN1, CACYBP, HOPX, DHX34, CXCL10, ZNF695, PSMA5, H2BC12, SPNS1, RRAS2, RAPGEFL1, CLIC1, MCUR1, TMEM138, AGT, CLIC6, RECQL, PFKP, RFC4, RAB3D, ARHGAP10, NLN, IQGAP2, PLEKHG2, DUOXA2, TDO2, SCD5, TFCP2L1, NCKAP1L, BMPR1B, ASCC3, BCL6B, C1QTNF1, H1-4, RAP2A, QPCT, TMEM200A, PSMB8, ADTRP, ADAM12, GDF15, GAS2L3, NTN4, EXOSC2, GPRC5A, KLF2, MFSD12, ANKS1B, PTK7, KRT15, HSPG2, PSCA, P2RY6, SERPINB2, FAAP24, TENT5B, MMP11, SPSB1, TTYH3, FGD4, LOXL1, PHTF2, SLC9A2, TM4SF1, LRP8, OSBPL5, CTNNB1, HOXA10, CCBE1, UBQLN4, THY1, MAD2L1, ZNRF4, TLCD1, CKS2, LOXL2, ATP1A2, CTSL, CLCN5, DPP3, IGSF6, GRK6, HAVCR2, GPNMB, POPDC3, ALOX5AP, TBX3, ANGPTL3, SLCO1B3, PLXDC1, RITA1, PRKN, GSTA1, ESRRB, RAD54L, BRCA2, GM2A, CLEC2B, EYA2, EFNA3, CARD11, SIRPB1, SYNDIG1, SCIMP, EXOC6, MCM2, SMPD3, JPH1, PLXNB1, CDR2L, DNPH1, FA2H, DCTPP1, APEX2, PIK3C2G, IL32, PDILT, MYH11, GFRA1, SERPINA1, RAB26, C19orf33, KLF16, CLN6, OLFML2B, POLQ, DPH2, SLC20A1, C1R, TOMM34, FANCG, MIF, LGALS2, TACSTD2, CMTM4, UPP1, STING1, CAVIN3, BEND6, C1QC, ATF3, RIPK4, MT1H, SLC39A13, TRIM47, CTNNA3, THBS3, NFATC2IP, SKA3, TREM1, YEATS4, KIRREL1, LBR, PER1, FSTL3, PSMG3, HLF, ANGPTL2, ZNF20, BAX, THEM6, DUSP6, RNF24, SLC37A2, IGFBP2, CA9, CLDN4, RRP12, ANXA10, PHF19, SPOCK1, SINHCAF, FUT6, BCAS1, NUP160, SLC16A10, DUSP18, TSPAN14, KIF23, UBE2T, CD109, APOBEC2, PTGES2, LMNB1, TMEM139, ENO1, PMEPA1, ZNF584, RASA3, GREM1, IFIT3, ST6GALNAC4, AP1S1, MSR1, PLEK, MCM6, SLC45A3, PI3, FBN1, AJUBA, SERPINH1, EPHA6, PGM2L1, NDE1, TRAF5, MT4, SIPA1L2, PPP2R3A, SLC25A4, GLA, FKBP10, CIITA, ACHE, LPGAT1, FMNL3, HSPB8, PPP1R16A, STK3, ICOS, GRIA3, PSMA7, FABP7, SH2D3C, SDS, OSM, PLEKHO2, DTL, MYRIP, C6orf47, COL6A1, TUBB4B, CLSPN, MCM7, SULF2, TNFAIP6, CPS1, S100P, CORO1A, KCNN2, SLCO3A1, SF3B4, FCGR1A, TFAP2A, PLIN3, TTLL7, COQ3, KCNJ16, TMPRSS4, CDKN3, HPDL, TBCE, UNC119, FPR3, PLOD3, STK33, POSTN, STARD5, HOXA13, STRA6, CNTNAP5, SORL1, ENG, RPS21, PRIM1, NOS2, LSG1, ZNF462, PALB2, CLDN1, EPCAM, TRIM32, WIPF1, APMAP, TMEM62, APOE, LXN, HOMER2, IL23A, GJB2, CACNA1D, SEMA5A, G6PD, FUT4, PANX1, APLNR, RCN1, CCKBR, CLCF1, DPT, CDH5, CYB5R2, TSPAN9, NUP37, OTUD6B, CKLF, TYW1, BMPER, MAMDC2, POLR1C, LOX, GSTO1, FOS, BHLHA15, CCND2, AIMP2, GUCY1A2, GCH1, PHAF1, GNA15, HRH2, POF1B, DAB2, PLAC8, SPP1, PFDN4, TMEM176A, MYBL2, LAMC2, IRAK1, ECI2, PRR3, KIAA0930, HSPB9, DDC, PLXNA3, FOXC1, DONSON, ATP6AP2, DNMT1, GLIS3, F2RL2, ZNF239, CDK2, FAM3B, MPC1, ZNF185, DOCK10, ARMCX1, BDKRB2, ADORA2B, UCK2, FAR2, MCM5, TCTN3, KBTBD6, ATP6V1B2, IFI44, CXCL9, CYSTM1, TPK1, PIGW, CTLA4, AGPS, METTL27, ZFP64, KCNE2, ST3GAL2, GAL3ST4, DEPDC1, TNFRSF11B, PLAU, SLC25A10, GDF11, LHFPL2, TRIM31, MCUB, CDH6, LY6E, GINS2, PROM2, LY96, IFI44L, SLC2A1, DHX37, TACC3, SLFN11, NR0B2, TTLL6, KAT2A, CBLC, CD101, NLRC5, RHBDF2, FOXE1, SCNN1B, SERPINB9, TFF1, LSM2, HENMT1, DMD, GART, REM1, ASB13, MOCOS, SRPK1, LLGL1, IGFBP7, TOM1L2, GLS, NDUFAF6, PLEKHF1, DUSP1, STC2, CGAS, KCNQ1, TNFRSF12A, COL8A1, UTP14A, MMP14, ETHE1, IGF2BP3, KCNJ3, AXDND1, RAD54B, SPAG5, FKBP14, ATP10A, GBP1, C1orf198, OSR2, CCSAP, DGKD, DKK1, SATB2, ZNF385B, MYOC, KIF20B, RAI14, ORM2, PACC1, NPAS3, MRPL2, ACAA2, KLF4, NUAK2, CLDN3, RGS16, DIPK2B, PLXND1, CST7, LMNB2, FXYD1, MAP3K7CL, KRT18, SLC17A4, SLC5A6, TOM1, CEACAM5, GPR176, CHID1, PBLD, PEBP4, TRPS1, ETNK2, CALHM2, TRMT6, CIB2, CDK16, RHOB, TMEM45A, LRP1, BCL2A1, CEP72, PILRA, BORA, UGT2B15, RPL31, LYN, CTSD, SOSTDC1, TMEM9, AADAC, ZNF81, TICRR, SERPINE1, CERCAM, ARHGDIB, PRKCH, C2, TGFBR1, SERPINI1, DKC1, FOXM1, TTR, CENPO, MMP7, CDC20, ADH7, RFLNA, C1S, KLHDC1, GPR132, ADAR, ENDOD1, HLA-DOA, LRRC8E, TEX10, H1-5, TCF4, B3GNT6, ARHGEF28, PPME1, FAM43A, CASP5, SH3GL2, KLF5, FAM241A, SAMD12, LIPA, CNTNAP1, PTPRN2, STMN1, TRPV4, ZNHIT6, INTS8, IL1A, RDH12, ADPRM, C1orf162, ITPA, CHST4, CSTF3, NPL, PLA2G1B, CEP85L, SNTA1, MPC2, MRM2, VSTM1, ENTREP1, TCEAL2, KNL1, TNFRSF9, GMCL1, LAMB1, MYH14, TRPV2, MOGAT3, CD55, POLD3, HOXB6, CDT1, PCLAF, NRP1, CNN1, PERP, PRKAA2, MUC17, SLC16A2, STXBP1, APOBEC3B, CXCL8, B3GAT3, TOPBP1, RTTN, PHLDA3, ZNF286A, SQLE, CCN6, NNMT, HOXB2, CMSS1, CTSA, IFIT2, PYHIN1, TTYH2, RUBCNL, CHRDL2, TMPO, CLDN2, CRYBB1, NRM, TNFSF4, PCDH18, PRCP, EFNA4, CCNE1, NLRP2, ACSM6, WT1, SCNN1G, CYRIB, PKM, NMU, IL17RB, MCM3, SYT11, HILPDA, ATAD2, ADCYAP1R1, ERG, ATP4B, CBLN3, RIPK2, NR5A2, ZNF232, SKP2, ARHGEF26, GNG7, TTK, H2AC17, SPA17, ABL2, HEG1, ASPM, PPIL1, PLEKHS1, TMEM86A, RASSF2, TUBB, NCAPG, NAA15, MMP1, LIPF, GLIPR1, AGAP2, GNL2, RPL39L, FUT9, NT5DC2, E2F7, FXYD5, KLK6, CLIC5, OSBPL3, CCDC34, KCNAB2, RAB3IP, CYP2C18, PAPSS2, PLEKHG6, HLA-DRA, INTU, ASPA, MSC, TMEM185B, MDK, PTGR1, RIGI, LST1, DCBLD1, LMOD1, KL, HOXA11, CDCA8, HOXC10, PES1, PIGU, PLXNC1, STK31, BRIP1, TNFSF15, STRIP2, FHOD1, SLC38A12, SNRNP40, BUB1B, THOC6, PSMA4, ZIC5, ETS2, KLF9, FGF14, FIGNL1, GC, ITGB6, SORBS1, LSM5, UBE2C, COL4A1, SFRP4, SULT2A1, ACADL, TMTC3, SMC1A, CEP55, RASSF4, SNX10, SYNM, S100A16, SUV39H1, ACER3, SLAMF8, TRAF2, EFNA2, CLEC14A, H2AC15, PDLIM1, XK, FSCN1, AP1S3, MELK, VCAN, NKAP, BATF, INCENP, POLE2, LAIR2, L3MBTL4, SH3PXD2A, E2F2, MPP7, QTGAL, MMP10, IL1RN, MTHFD1L, P3H1, HASPIN, PRR16, KLK10, RIMS1, CCNB1, GUCY2C, DOK5, DDIT4L, ANGPT2, ADGRL3, NEK3, RFX6, CD86, ZNF367, RYR2, NHS, BMP8A, GNG4, HKDC1, KCNIP4, CXCL5, C4A, SLC6A6, CD44, GSS, MUSK, ARPC1B, ELMO2, MAP7D2, POLR1B, GMNN, CENPI, KCNE3, TPP1, GJA5, UGT2B17, CCNF, MFAP2, ZDHHC6, PSMD14, ZNF280C, VCAM1, RAMP2, SLC16A4, SFXN4, LAMA5, CPNE1, FCGR2A, RAB27A, SBSPON, STX12, XPO5, DACT1, GLMP, HCST, WNT5A, PSMB3, ACSM1, BUB1, SCARB1, TMEFF1, SST, VSIG2, RNF152, RCC1, CHAC1, SERPINB5, EPN3, IRAK2, NUF2, AQP4, MMS22L, NUDCD1, DMBT1, ELAPOR1, WRAP53, SRPX2, ZC3HAV1L, RAB34, PLAGL2, ZC3H12A, SERPINB8, BCL2L12, TMEM119, PRKX, DIP2B, MYB, STAT1, RASGRP1, RBM14, SGO2, HIF3A, SERPINE2, H2BC17, NBN, FHL1, HIF1A, EZH2, BTG2, TGS1, ELL2, ITPRIP, GPX7, SLC28A3, MYEOV, SLC12A8, OBI1, APOC2, CSF2, SGCA, ADGRF4, ETV4, BRMS1, MSX2, ATIC, CCNQ, PRRG1, MND1, GADD45B, MSN, PNMA2, RHBDF1, ST8SIA4, DAGLB, PCDHB10, CALU, CTSZ, EPHB4, TRIM15, ESR2, SLC19A1, PPIH, NSUN5, GHRL, CETN1, NUP62, H4C8, CHI3L2, DNER, CRIP1, NUSAP1, LBH, UBE2A, TXNRD3, PPP1R1B, EDEM2, NEK2, DYNLT3, KCNB1, SOX2, PARVG, HSPB1, MECOM, WASF3, GPAT3, CDCP1, CLEC5A, KIF20A, KDSR, TWF2, PHYHD1, GSDME, NCAPD3, HRH1, GPR158, CD6, PSMB9, CEP41, RIC3, SSTR1, AMOT, GSTA2, IL2RA, ZNF230, CBX3, CHI3L1, ATP13A4, FADS2, SURF6, CDCA3, LMNA, ZNF738, DDX39A, GNAI1, ADGRL4, CAPN9, COL15A1, SPATA2, PLSCR3, RHNO1, GCNT1, HMMR, LGALS1, ADPGK, XRN2, CDKN2A, RAD51AP1, BMAL2, ZNF35, PRKACB, HSPH1, POGLUT2, LUZP1, IFNG, GNE, CRABP2, MASTL, ZNF525, PGAM5, RTEL1, SLC6A16, KLK11, RNF19B, SPOCK2, USP14, MED20, TNFAIP2, CASQ2, NOD2, AFAP1L2, GPR180, SLC39A1, COQ2, ADH1C, PLOD1, ABHD11, FCGR3A, TP53I11, ANAPC1, XPOT, LYPD6, RFWD3, WDHD1, HHEX, CPZ, LYAR, SH3BGRL2, TREM2, HAS2, PGA4, TRAF1, RNFT2, CXCL17, DGKG, GRTP1, VASH1, H2AC21, EHD3, PPP1R18, PLK3, MARVELD3, RUMY2, SPRR2A, EPHA7, CPAP, PKMYT1, GSTM3, PI16, PDCD1LG2, PODXL2, ZNF532, COL4A2, MSLN, SFXN5, HSPB6, SLC43A3, ADAMTS12, LCOR, BHLHE41, COL5A1, GATM, STC1, KDELR3, OTUB2, CENPU, COL6A3, TAS2R1, GASK1B, NR6A1, FAM111B, BID, DLL4, H1-3, ADGRG1, CCNE2, SAMD9, AQP1, NUDT5, DKK2, PPL, LEF1, NLE1, RCAN2, COL18A1, GNPDA1, BIRC5, WDR12, AGMAT, SLC2A4, TAFA5, KCNJ13, DNAJC15, ESPL1, SMG9, CD300A, MYO1F, CTSB, IRF7, DSC3, PLP1, B3GNT7, GCNT4, DGKH, PLP2, RARG, EPSTI1, ATP4A, FLVCR2, EFTUD2, PTPRU, ZNF521, AHCY, GLIS2, VAV2, TRIM29, BUB3, CHST14, CDCA2, CD72, BRCA1, CPA4, PLA2R1, MMP19, H2AC8, EPM2A, BGN, IMPDH2, ERCC6L, NPNT, LSAMP, ALDH1A3, OTULINL, SLC16A6, DPP6, STMN3, NUP210, FABP6, ADAMTS6, HOXB7, DNM1, ATP6V0D2, MRRF, PLA2G4C, ERI3, HEYL, RAE1, VAV1, ACOT4, CDC7, SLC1A1, HOXB9, PTGES, CENPF, PHLDB1, ARHGDIG, NDC80, ECT2, LIFR, PDE1C, TMEM255B, DUOX1, PDSS1, PTP4A3, OSBPL10, LY86, SIAE, ZIC2, LTBP2, FPR2, COL6A5, LIPG, SMC4, CAMK2N1, CNPY4, ALG3, KLHDC9, HTRA3, CALML4, DUSP14, HDGF, ATP2A2, YEATS2, CSK, USP5, SLC6A14, PI15, PSRC1, GCNT2, PYCARD, PSMD3, ABCA12, GPX3, HTR1B, MYOF, LAGE3, LSM7, RHOU, MFHAS1, SELENBP1, TTLL5, NAGA, PRC1, KIF14, PDIA2, FKBP1A, ARPC5, SMIM11, PLXDC2, UTS2, E2F8, AKR1C3, SLC22A14, DNAJC5B, ZNF483, DCAF13, SLC39A5, OSMR, METTL1, ADRA2A, SLC8B1, VIL1, WDR54, SYTL2, LRRC32, NKRF, H2BC14, SNRPB, IFI6, CXCL11, HOXC11, ALKAL1, TASOR2, ALDH1A1, ITGB8, CPA2, ELF3, DUSP10, CA12, VILL, HEATR1, ILDR1, ADAMTSL1, NPM3, SORBS2, NEDD1, CENPK, CDCA7, CYP4F12, SPARC, C11orf52, SLCO2B1, DNAAF11, EGR1, TMEM38A, SEMA7A, JPT1, H2AC11, SLC5A3, GRIA4, SCML1, PGRMC2, CIAPIN1, TGIF1, HACD1, CHGA, CDH13, NPTX1, ANO1, BOP1, CCRL2, IFI30, RANGAP1, ST6GALNAC1, KNTC1, RTL10, FADD, RAD51D, POPDC1, FADS1, ITGA5, ADHFE1, ALDH3A1, PTPRZ1, MAST2, ALPK2, PGM2, GNAI2, IGFBP4, EMG1, ICAM1, TTF2, GPATCH4, COLGALT1, LRRC20, EEIG1, SRD5A1, ZNF568, DYRK3, TRIM14, UBFD1, TTPAL, PKP2, TDG, KIF2C, PTMS, TMEM106C, PYGM, CHPF, EEF1E1, DLG5, ACOT7, ANO5, DDX49, SACK1H, NOTCH3, SLC52A2, SMYD5, CEP135, DCAF4, RASGEF1A, NREP, PON2, BCAP29, FGA, AGPAT2, FOXQ1, RPS6KA6, TRIM54, TDP1, FGFBP1, ARMC9, ISLR, CDX2, MLPH, TLR2, NOP16, PYCR3, PLCG1, TM6SF1, KIF15, XRCC4, TMOD1, LMO7, SULT1B1, HSPA14, H4C1, CAVIN2, EHD4, MUC13, ITGA2, MAOA, PDCD2L, RPS2, PAWR, TEAD4, CEACAM6, NRG4, TPD52L1, RACGAP1, ZNF540, C1orf116, SOX9, PHYH, ROBO1, RAD18, TMED6, TMEM168, PUS7, VEGFC, SPDL1, CIP2A, PID1, SLC36A1, PDZRN4, CIT, MED14, ENY2, IFI16, TMEM229B, GRIN2D, HJURP, GLT8D2, TAP1, TFDP1, KLF15, SCEL, TMEM92, SAMSN1, FSIP2, MMP3, MRM1, CMTM3, UTP20, DDX27, TMEM161B, POLR3G, RARRES1, GSTP1, VSNL1, SPON2, UBASH3B, TMEM178A, P3H2, LACTB2, UBD, LDB3, PDE10A, CPNE8, PLK2, LIMK1, DARS2, CYP3A7, H2BC15, DOCK4, ARL14, DEFB129, IGF1, ALG6, SLC9A1, HOXC13, OLFM4, NUP107, STYK1, PCOLCE2, CASS4, SYDE1, GPRC5C, ITGB2, SMC6, CSTF2, PRPF4, H3C2, CDC25B, FMNL2, SLC2A12, AMY2B, PCOLCE, CCDC18, HOXA3, MTMR11, CHAF1B, TIPE2, TCFL5, H3C11, PDCD4, GINS3, BACE1, ATP2C2, CENPE, RGS19, ST14, DLGAP5, ACSM3, ITGB1, SGO1, GPR65, CLEC4A, ZWILCH, EDNRA, GABRA3, CD177, MID1, EIPR1, CIART, SLC41A2, SLC7A7, ADAP1, TPPP3, POLR1A, INAVA, TNFRSF1B, MT1M, SPC25, RNLS, NCAPG2, HLA-DQA2, MTCH2, RNASE2, PLAAT2, NME1, CGNL1, NT5E, SKA1, REEP3, SLC10A3, TMT1A, PSD, SLC16A3, NECTIN1, MARVELD1, ADRM1, NCAM1, HNF4G, HSPBAP1, ANKRD13D, CCNA2, PDE4B, LRR1, PARPBP, ZBED8L, TRA, ARMC6, MCM4, PPP1R1A, THBS1, ITGA11, PIEZO1, ASPN, FHL3, IGFBP3, PER3, SLC6A20, FANCB, SMPX, POC1A, PRR11, FXYD6, CDH11, H4C9, HTR1E, C1orf54, COL3A1, ALDH3B1, LRRC15, OSGIN2, TMEM204, FAM110A, H2AC16, P4HA1, IPO4, IHH, ITGAX, SLC1A2, SASS6, AKR1C1, KAZALD1, NMI, A2M, UHRF1, KRT6B, PLEK2, RCN3, CTPS1, TCEA3, POP4, CLEC2D, FMO5, SLC46A3, TOP1MT, TPM1, ACP5, C5orf34, HTRA1, PRMT2IP, PLCB2, BST2, DNAJC9, H3C3, SELP, MTBP, ABTB3, MKI67, RNF186, SNTB1, DUOX2, MCM10, PLCL1, CEP15, GKN2, TMPRSS13, KCNJ15, ECHDC3, MAP4K4, CCDC51, ETNPPL, PUF60, PDE8B, POLR3K, TFRC, HSD3B7, HFM1, TFF2, EXO1, ZNF436, CLDN18, CD276, SLC39A8, ADGRG7, NAT10, LAIR1, THBS4, CAPN13, ERO1B, GPR68, PARP15, HMCN1, SMIM14, NAP1L2, RBBP8, ABCB5, CGREF1, CLEC3B, SIDT2, EDARADD, LONRF2, SAMD3, FPGS, SGK2, RBM24, ATP5PF, FCER1G, MRPS17, EIF6, TENT5A, H4C13, RBL1, SLC39A4, PRRX1, DIO2, PLAUR, POU2AF1, FOXA2, PTPRE, ITGAM, MMP13, KRT6A, CD14, SRGAP1, ATP1B3, TNFRSF10A, TMEM100, LRATD1, PDK4, ORC6, FAM107A, SGPL1, TFR2, MORC4, TP53I3, SPI1, TROAP, MSH5, C1QTNF6, TPD52L2, KRT23, NOTCH1, PTDSS1, C1QTNF5, MOCS3, ADGRE2, PODXL, PHLDA2, SYTL5, NEIL3, ONECUT2, TIGAR, PBK, PTRH2, CLRN3, CNTN1, SLC7A8, PAK3, IFT56, NUP62CL, C1orf210, LDHA, NFKB2, RPP25, RFC3, NAB2, SAPCD2, LCMT2, RPA3, KLHL41, ZBTB16, HAPLN3, GK, FGF7, ACRBP, KLHL23, GKN1, BLM, HDC, TOP2A, HOXB13, PARP14, BICC1, SLC44A5, FBXO5, CDC6, H1-1, NRSN2, KRT7, SH3BP1, PTPRG, ADA2, P4HA3, ATAD5, FOXRED2, P2RX7, CDK4, CYFIP2, CFI, HAUS2, ECM1, DSN1, BHLHE40, POFUT1, CXCL1, MEOX1, DIAPH3, RGMB, KLK1, C1QB, C5AR1, TOP6BL, SLC7A6, CYTH4, CCDC110, PTPN12, OAS2, PRMT5, H4C5, KIF18A, GPM6B, GSTM5, VEGFD, KIF3C, PAQR4, PLA2G7, RASL12, CHEK1, POLG2, FGFR4, THBS2, EXOSC8, SHMT2, MRPL13, FZD1, ITPKA, PODNL1, GRAP, IGSF9, MICAL2, TUBB3, MGME1, NOC2L, BFSP1, EMILIN1, CDX1, CBFB, FIRRM, CTHRC1, MAPK13, CPVL, LILRB4, SLC16A13, COL11A1, LIG1, SNRPD1, ELN, SH3BGR, ANTXR1, CKAP2L, INTS7, CSGALNACT1, PLA2G15, ZNF85, SLC26A9, PLA2G4A, KCTD5, PABIR2, UBE2D1, MYO1D, RNASE6, PDCD11, ANXA13, COA7, ADAMTS2, GREM2, H2BC3, SLC35A2, GGCT, GPC6, RIBC2, MEX3D, TNS4, NMNAT1, DDIAS, ELK1, NCF2, NRCAM, CADM3, H3-4, PCNA, NR2C2AP, REG4, CD274, CENPA, PTTG1, MT1G, QSOX2, NXT2, RUVBL1, SPINK1, TGM2, RFX5, TMEM171, KIF22, SULT2B1, TIMELESS, CP, DMRTA1, ITGB3, CYP2F1, NRXN3, GCKR, PEG3, GBP5, CCKAR, CLEC11A, FABP3, PLN, EXO5, CCL27, NOL6, MYH10, ADCY3, MYBBP1A, DEPDC1B, EPHB2, APAF1, PTCHD1, ZXDB, CD93, CCL22, UPK3B, SLC43A2, TLR1, GALM, SFT2D2, PTGFR, PDPN, FN1, COCH, GPA33, PLK1, ASB5, B3GNT8, E2F4, TIMP1, TENT5C, CHAF1A, SCUBE2, BMP1, RRM2, EGFLAM, CDA, PCBP3, CKB, SERPINF1, ALDH6A1, USP9X, HBD, DPP4, CBR1, ZNF8, COL10A1, RNASEK, NETO2, GLUL, PCID2, ITGB5, EML3, UTP25, ST3GAL4, WDR46, GINS1, PXMP2, TFEC, HIKESHI, WNT2, HELLS, PEX7, NABP2, CDH17, ZDHHC1, GBP4, FBP2, FOXA1, ANOS1, CD80, DYNC2I2, PPA1, ATP8B4, FAM81A, HROB, UACA, SCGB2A1, NCAPD2, FSAF1, PDX1, TAP2, MYO1B, PPRC1, CHRM2, TTI1, KCNRG, PTGFRN, CFB, GCNT3, SLC4A11, PSTK, XPR1, PAPLN, SKAP1, SULT1C2, RASSF6, ARAP3, PRMT3, RANBP3L, MSRB1, HIP1R, MCM8, APLP1, NIBAN1, APLN, KRT80, EIF2AK2, OBP2B, PRKDC, E2F1, JUN, CCR4, CKAP2, SLC5A5, SHC1, TMEM176B, ZNF264, AIFM2, GPR155, MFGE8, ENTPD6, NOX4, WDR18, CASK, CEP85, FUT3, GIT1, RSPO2, STAT5A, CDC45, ENTPD1, P2RY14, LAD1, TINAGL1, RENBP, KIF4A, EGFL6, PPP1R36, TM7SF2, AGPAT4, MTURN, TFPI2, FJX1, SFTA2, PNPT1, OIP5, H2AZ1, PDGFB, GATA6, FAHD1, NEDD4, PCDH9, VDR, MXRA5, MBOAT2, PRSS3, TMEM237, OVOL1, C3, ABRACL, CD248, CTSK, VANGL1, SEH1L, CLDN7, NPSR1, NINJ1, OLIG1, KIF11, LIMS1, WDR4, EFEMP2, LEPR, POLA2, ANKH, FGD6, MIER2, STIL, MAP1LC3A, SF3B3, MISP, RGN, UROC1, MALL, FAM222B, ITGA8, RELT, HPSE, YWHAG, TLR8, GPRIN3, TMT1B, IFITM1, PLD3, TMEM43, CALHM5, PTGIR, ASF1B, DCLRE1C, HMGN4, CACNB3, CCT2, FANCA, EFNA1, NEGR1, LRRK1, AKR7A3, GPT2, PCDHB8, ERI1, MLKL, GZMB, PIK3AP1, TAF4, FBXL13, PLLP, MSH2, RIMKLA, QPRT, PLXNA1, IRF8, ZNF593, B4GALNT3, CXCL6, PRSS22, IL2RG, TRIP13, H2BC18, GRINA, RAB31, C3AR1, FNTB, PCSK5, ADAM19, PTGER2, POP1, HMGB3, IDO1, GPER1
